Paper: PMC6437045 (part 2 of 4)
Source: Rummagene, which extracts columns of genes from supplementary tables. Genes are given as human symbols even where the study used another organism, and not in the table's order.

Column: Table_5.XLSX-Group_B_-_CL7-gene_short_name
Caption: and activated neutrophils clusters in Figure 3C, respectively (Supplementary Figure S4 and Supplementary Dataset **S5**)  Click here for additional data file
Genes (520): ISCA1 PRPF40A TPT1 BSG POP5 ATP6V0B HNRNPD BTF3 POLD4 PSMB10 ORAI1 HNRNPU ARID5A RPL15 PSME2 MTX1 ISG20 TMCO1 RPS15 TACC1 CORO1A MRPL40 CYC1 HLA-DPA1 HSP90B1 MRPS18C NME1 STUB1 CYBA NDUFS7 CYBC1 RPL35 IRF2BP2 FUOM PSTPIP2 TMEM147 BABAM1 NECTIN2 SLX9 PPP4C RPL23A RAB5IF RPL26 RPL37A POLDIP2 JAGN1 RPL9 CCL13 MRPL27 HLA-DRA SRI CSF2RA HLA-DQA1 FAH FUCA1 RPL31 SHFL SRSF5 LITAF PLSCR1 IFI16 SAMD9L PEPD NACA RPL34 RPS8 CD53 GLRX GNAI2 TMEM179B RPS23 PDLIM4 PDCD6 VPS29 LEPROTL1 RPL36 IFI30 CYP1B1 LIMS1 COA4 TMBIM6 MSRB1 JPT1 POMP TMEM59 FLNA RPL30 ARPC5 SLTM RNF213 SNX17 SRSF9 OAS3 RPS13 ADRM1 TUBA1B LAMP1 IFI35 HLA-DRB5 RRBP1 MRPL12 UBE2L6 TIFAB RPS21 YWHAB MRPL20 FGL2 MX1 ANKRD28 LSM10 CARD19 AURKAIP1 GRINA RPS4X CTSB PSMC3 CASP1 TYMP PTPRC C1QBP ABI3 MACROH2A1 CHCHD10 CALR HLA-A CD52 FCGRT MT-ND4 IL1RN S100B TIMM13 MRPL21 DESI1 PPM1K EIF3E RAB31 NMI TRABD CISD3 LGALS3BP RPA3 ALDOA ZNF593 JTB CXCL8 RTF2 NDUFB8 RPS15A DYNLL1 CD74 SCAF11 VCP COA3 CMPK2 UQCC2 RHOG MSN NDUFV2 KIF5B NDUFS8 PNISR MTDH PSMA5 NDUFB7 CISD2 TADA3 SQOR MESD ACP5 POLR2J N4BP2L2 USP18 CTSZ PSMB9 NDUFS2 IFI27 S100A10 CELF2 TSR3 SIVA1 PSMB8 U2AF1 RPS14 TMEM219 MYL12A RPL41 MYDGF FBXW5 BCAP31 VAMP8 IFI6 RPL12 DDX21 RRP7A GMPR IFITM3 RNF130 SSB RPL37 CCL2 ISG15 AP2M1 COX7C HLA-B SLC16A3 IL1B SCAND1 PSMA4 OAS1 SAMSN1 MRPL52 ANAPC5 BST2 MYCBP2 EHD4 TNFSF13B CLIC1 LACTB ARF3 NUDT14 USP16 HSPB1 GBP1 IFI44 RPL18 MMP9 TMBIM4 NAPA AP3D1 RPL22 CLTA H1-0 IFIH1 P2RY6 GLUL RPN2 PA2G4 SDHB PSAP LEPROT SLIRP EIF4EBP1 RPL6 SHKBP1 SLC7A11 TBCA MRPS25 RPL27 HCLS1 FCER1A SCAMP2 CALHM6 CDC42SE1 CNPY2 VDAC3 IL4I1 CTSA B2M RER1 LSM7 ISOC2 TRAPPC3 PSMA1 PSMC5 HLA-DPB1 BLVRB IMP3 DRAP1 RUNX3 HM13 ATP6V1B2 OST4 CST3 RPL24 RPL8 CD63 HERC5 PIM3 LGALS1 HNRNPA2B1 NUDT5 DNMT1 TLN1 DBNL SUB1 UQCRFS1 RBX1 NT5C3A PHACTR2 RPS29 CYRIB M6PR RPL23 CCT5 FERMT3 NINJ1 RPS24 IFNGR2 PHB1 SERPING1 CD68 TCEAL8 BRI3 BCKDK CHLSN MT-CO1 GADD45GIP1 ATP5MC3 RPL32 DDX5 ATP6V1F PSME3IP1 G6PD NDUFA9 DEK RNASEH2C IFIT3 RSAD2 ATP6AP1 TMEM138 MT-ND1 SP110 TFPT RPL10 TPM4 C6orf62 ABHD12 SCO2 PABPN1 CLPP PSMD11 LYZ RPS28 SPN LMNA RPLP2 PYCARD RPS16 RPL4 CLDND1 TCIRG1 PARP9 PSMA7 COL6A2 ADAM19 TOMM7 IGSF6 FARSA SUPT16H DDRGK1 IFITM1 ETFB CNDP2 CAMK1 WDR1 PTPN6 SPI1 COMT UBA52 KPNB1 CBR1 PSMD7 EIF2AK2 SFT2D1 GPR183 GRB2 MRPL14 FBXO6 CKLF LPAR6 HLA-DQA2 RBCK1 ZDHHC12 OASL S100A9 RPL13A CDC123 LSM6 RABAC1 FKBP2 RPL14 SRRM2 PRRC2C RPL5 PSMB3 RPL7 ARPC1A HMGA1 NDUFS6 ARPC1B ITPA RPS3A PLEKHO1 RAB8A IRF7 RPS6 RPL11 KTN1 NCF4 UQCRC1 GPX1 OAZ2 YWHAH LMAN2 PLAUR EIF1 LAP3 NAGK DYNLT1 PGD PSMB7 TMEM176B ADAR HLA-DQB1 RPS11 IFI44L RPS20 UQCRB LAMTOR1 NANS SRSF4 LY6E MT-ATP6 ATP5MC1 SSBP1 MGST1 LPXN IDH2 P4HB TTC1 SDF2L1 MRPL15 TUBB ACTR2 RPLP1 RNASET2 CSTA IL7R HLA-E LGALS3 MNDA H1-10 H4C3 RPL21 MTCH2 TAPBP TIMP1 MRPL57 EPSTI1 RFXANK PTPRE LYN PLD3 IFIT1 OAS2 LRPAP1 RPL35A MX2 ASAH1 RPL19 SRM JAK1 PSMD3 LST1 VSIR PSMB5 STOML2 PCBP1 ABCF1 ANPEP CD47 EFHD2 CHMP5 THRAP3 HLA-C MLF2 LRRFIP1 OCIAD1 MLEC RPS7 MT-CO3 AUP1 NFKBIA TMEM165 RANBP1 RAD23A RPL27A PSMC2 VPS35 XAF1 TNFSF10 RPS27A UNC93B1 BAZ1A PLA2G7 RPS25 STAT1 PRMT2 GRN ATP5F1E FAU TMEM160 NOPCHAP1 FIBP SNF8 PPP1CA TALDO1 TAP1 RPL39 NDUFV3 MT-CO2 CCND3 PRELID1 CTSD LGALS9 IFI27L2 RPL38 WARS1 CSF2RB RPS27

Column: Table_5.XLSX-Group_C_-_CMV-id
Caption: and activated neutrophils clusters in Figure 3C, respectively (Supplementary Figure S4 and Supplementary Dataset **S5**)  Click here for additional data file
Genes (497): CXCL8 ISOC2 COMMD1 ARL2BP RALBP1 DNAJC30 COX4I1 BBLN CST7 DPY30 ALDOA IFITM1 TCEAL4 XRCC5 MRPL36 SQLE IGSF6 MEA1 KXD1 PSMB8 MRPS7 SKP1 RNPS1 FCER1G RPS8 SRPRA FBXO25 PCBD1 SPI1 SPCS1 IFI6 LY6E CIAO2B YTHDC1 PRXL2A LAMTOR5 RPA3 YWHAB TCEA1 SELENOM ITGB2 SUMO1 CDIPT EIF2AK2 ISG20 CEP15 DCUN1D5 ZCRB1 MRPL51 FKBP8 MORF4L1 CCNDBP1 DCTN3 GLRX TRADD SP110 IFT43 MRPL21 EPSTI1 STOML2 MTX2 ANAPC5 BRK1 CAMLG XAF1 RAB13 NCCRP1 PSIP1 CIB1 CHCHD3 ARL6IP4 MS4A6A TRAPPC4 ERLEC1 GPX4 OST4 WDR83OS TPI1 DSTN GLUL NME4 FDFT1 NDUFAF3 SLC7A11 SSNA1 SUB1 TSLIG1 GSTM3 NUBP2 TREML1 NDUFA11 EDF1 NDUFA8 MAF1 TSR3 LSM5 CCDC50 FAHD1 ECHS1 ITGAE TOMM5 COX16 LAD1 BAD NDN LMAN1 CCT6A MRPL34 MRPL20 BRD7 TRIP10 CLIC1 NDUFB6 DDX24 POLR2I HAX1 IFI27L2 ACO2 MAP1LC3A MRPL14 BSG CDK2AP2 EIF4A1 H2AZ1 ABI3 HAGH ZNF593 PIH1D1 MKKS ALDH2 EVI2B GOLGA7 UBAC1 TAF11 MAGED2 TAGLN2 PARP1 PDAP1 MRPS11 ERG28 PITHD1 POLR2F TIMCC POLR2J SIVA1 ELOB SAMD9L BTG3 CAST ANKRD28 MLF1 ANXA1 ZCCHC17 TRIR IFI44 PEPD MEAF6 MX1 UBE2T TMEM14C RP9 MX2 ISG15 DBI PAPOLA USE1 GSTP1 MSMO1 FIBP IFITM3 TYMP CASP1 YTHDF2 FAM241B SWI5 EMC4 TYROBP EIF4A2 MAGEF1 MRPL28 TSTD1 SLC35B1 RNF213 ITGB1BP1 ISCU OCIAD2 CLEC7A EZR LCP1 UQCRQ AIF1 RSAD2 RWDD4 REXO2 APLP2 HNRNPA0 POLR3GL SH3BGRL3 SRSF3 MNDA SMS SAE1 PTPRC GLTP MGLL UBE2S SEPTIN11 TCEAL8 SUMO2 KDELR2 KTN1 PARK7 CLPP MRPS15 IFI35 SRSF7 CSF2RB CLEC4A DCXR CNN3 TRMT112 NUDC SEC11C MXD4 METAP2 ALOX5AP COPRS QDPR TMEM160 CMPK2 TUSC2 PDRG1 FAM3C SMARCB1 FAAP20 CBX1 PGP NAP1L4 JAML RNF5 TCEAL9 PARP9 CRIP1 PPP4C FDPS PPDPF MED10 PPIE FGL2 SF3B5 CCR7 PIN1 NDUFC1 DCTN2 DTD1 ARHGDIB FTL RAB32 BASP1 CCDC106 ACTR10 NDUFAB1 TAF7 ERGIC2 S100A4 MPV17L2 ACOT4 RHOC AP1S2 CWC15 DNAJB6 KRCC1 CTSC EIF1B TSPAN13 COX6C IL1RN EID1 IFI44L NABP2 SCOC SLC25A39 RAN SNF8 PPCS LSM1 SRRM2 CAVIN1 UBXN1 BECN1 VBP1 MRPL33 GFUS IDI1 BST2 RER1 ERICH1 UBXN4 MPC1 CWC27 MRFAP1 NUCKS1 BEX3 MIEN1 LAPTM5 COX7A2L RNF126 BEX4 UBE2V2 SOD1 GLRX5 YWHAQ AP1S1 RTF2 IRF7 EIF5 ANTKMT NMRAL1 SUCLG1 POLR2E GLOD4 EBI3 FSCN1 COMMD3 LGALS9 COPS9 TFG GABARAPL2 DYNLL1 RTF1 REXO4 PYCARD CIRBP UBE2N IFI16 FUNDC1 TOMM22 TOMM7 SUDS3 BRMS1 SEM1 HIGD1A GTF2H5 ATP5PF SNN GDI2 TSN PPID YBX3 OAS3 RPS27L EIF1 IFIT1 PEBP1 POP7 SEC61B PDCD5 TNFSF13B UBB AURKAIP1 HLA-DMA DDX18 POLR2C TRAPPC1 YIPF5 GUK1 ECH1 NME6 GET3 RANBP1 CD48 EIF3I COA3 CORO1A CCL17 SAT1 TMED2 TIMM22 RAB11B ITM2C KIF5B UBL5 UBE2I TPM4 MRPL43 TMED9 SRSF9 MALSU1 KRT10 ANAPC13 NENF NDUFA5 OAS2 LST1 CCDC167 MYL12A LMNA SHARPIN NDUFB7 RPL26L1 CHCHD1 EMC6 SAMHD1 ISOC1 ARPC1B ADI1 VAMP8 ANAPC16 IFT22 C19orf53 ARLN POLR2K CCL22 HMGN3 TMEM205 PSME2 CLEC10A STRAP TCEAL3 UROS ARL16 PRPF31 NAA20 RPA2 SLTM COPS8 MAP1LC3B OAS1 MRPS33 NDUFA2 RPAIN NT5C3A GTF2A2 STUB1 MVD RTRAF IL32 DGCR6L MDH1 TBCB UBE2L6 RWDD1 IFIT3 TMEM248 TVP23A PLSCR1 SURF2 SRP14 UBE2J2 LPAR6 ATG101 RHOB CD70 TCHH MRPS12 CYB5A CYBA SF3B6 GIPC1 EIF5B STAT1 TCEA2 IFITM2 TNFSF10 IER3IP1 SLC25A4 DDX1 TOMM40 PLAAT3 COA8 MZT1 LYZ BLOC1S4 MORF4L2 NDUFS7 PRDX2 TMEM256 TUBB4B MRPL41 TERF2IP MRPL57 TMA7 ERH CCDC28B RPS19BP1 USP18 PTPN6 COMMD8 UQCR11 CYC1 CAMTA1 POLR2L ARPC5L SVIP VIM GPR183 ACTG1

Column: Table_5.XLSX-Group_C_-_CMV-gene_short_name
Caption: and activated neutrophils clusters in Figure 3C, respectively (Supplementary Figure S4 and Supplementary Dataset **S5**)  Click here for additional data file
Genes (503): YTHDC1 NABP2 LAMTOR5 MRPS7 ANAPC13 TAF7 SP110 COPRS FDFT1 COMMD3 STAT1 MRPL43 IFIT1 IFT22 RHOC MRPS33 PGP YWHAQ RPL26L1 RNF213 CWC27 ARPC1B MLF1 NENF SOD1 SLTM MXD4 UBE2T PPDPF ANTKMT TCEAL4 CCDC167 MT-ND4 HIGD1A IFITM2 IFT43 MPV17L2 ARHGDIB SUMO2 ELOB ACTG1 RALBP1 NDN MDH1 MT-CO1 DCUN1D5 LYZ RNF5 MEAF6 EIF2AK2 AP1S1 TCEA2 SQLE NME4 FKBP8 BRD7 GPR183 KRCC1 MT-ATP6 HAX1 COPS9 UBE2L6 FBXO25 BRMS1 SMARCB1 MSMO1 AIF1 RER1 CD70 NUBP2 UBE2V2 ZCCHC17 MAF1 CYB5A UBL5 ARL2BP NDUFAB1 SUDS3 OAS2 PAPOLA BRK1 PITHD1 ECH1 BECN1 TIMCC DSTN FGL2 ERGIC2 LMNA RPA2 MT-CO3 CAVIN1 NUDC BLOC1S4 PRDX2 H2AZ1 ECHS1 IFI6 SEC61B CCT6A MYL12A COMMD1 UBE2J2 TCEAL8 TMEM256 GLUL COMMD8 HLA-DMA CEP15 NDUFA5 MZT1 YWHAB METAP2 TYMP VAMP8 MARCKS ARLN KTN1 TUSC2 TVP23A RTF1 RAB32 SNN GLOD4 CIB1 TSTD1 CLIC1 TPI1 ISG15 TRADD COX16 TPM4 IFI16 PIH1D1 CNN3 BEX4 NAP1L4 COX7A2L MALSU1 CRIP1 DYNLL1 LY6E SWI5 SF3B5 PPCS LPAR6 ITM2C PIN1 KIF5B DPY30 NDUFA8 IFITM1 IL1RN ZNHIT3 ANKRD28 ANXA1 FSCN1 CLEC10A GIPC1 PARP1 GOLGA7 CIAO2B ALDOA MEA1 SLC25A39 MRPL41 YBX3 RP9 SH3BGRL3 TOMM22 PRXL2A NMRAL1 TOMM40 SPCS1 UBE2I ITGB1BP1 POLR2J TSR3 DDX1 PSME2 TMA7 GSTM3 TSLIG1 DNAJC30 COX6C FAM241B CIRBP CCDC106 TMEM248 TCEAL3 AP1S2 TAF11 WDR83OS YTHDF2 STOML2 GDI2 GFUS EIF5B BEX3 MORF4L1 TYROBP MRPL20 RBM8A TAGLN2 CCR7 GSTP1 MAGED2 IFI44L NDUFA11 TRAPPC4 CAMTA1 RWDD1 GLTP SURF2 SHARPIN TNFSF13B PLSCR1 RTF2 REXO2 EPSTI1 TCHH PPIE RHOB CXCL8 EIF1B ERH ANAPC16 USP18 PRPF31 ACO2 EMC4 SUB1 GTF2A2 SRSF7 DTD1 ZNF593 OAS1 TSN NDUFC1 MRPL21 SUCLG1 ATG101 FAM3C KRT10 UBE2S GLRX5 CTSC DCXR NDUFA2 BTG3 RAB11B RPS19BP1 MTX2 MT-CYB MRPS12 EIF4A2 DGCR6L TRIR PDCD5 IDI1 MAP1LC3A ITGB2 CMPK2 CAMLG RAN ACOT4 EZR BSG TMEM160 LAD1 PLAAT3 SLC25A4 XRCC5 IFIT3 IRF7 ACTR10 PCBD1 CLEC7A RNF126 ITGAE UBXN1 MRPL36 SPI1 ANAPC5 PDAP1 UROS CCNDBP1 TUBB4B CDIPT NCCRP1 RPA3 COA3 ERLEC1 PPID MAGEF1 RPAIN POLR2E DDX24 VIM GUK1 CCL22 MORF4L2 TRAPPC1 FAAP20 IL32 ARL6IP4 CLEC4A ARL16 MIEN1 RTRAF USE1 DBI PTPN6 TMEM205 S100A4 ALOX5AP MPC1 PTPRC ALDH2 EIF3I NAA20 SAMHD1 SRRM2 GTF2H5 CWC15 SELENOM PSIP1 DCTN3 COPS8 JAML SF3B6 UBAC1 CLPP SAE1 C19orf53 DDX18 MNDA ZCRB1 GPX4 CST7 LSM1 POLR2C MS4A6A MGLL ABI3 CYBA GABARAPL2 VBP1 MRPL28 POLR2I SRP14 POLR2K SIVA1 SLC7A11 MRPS15 SCOC MRPL14 NDUFB6 MRPL34 TRIP10 REXO4 LAPTM5 RPS8 ERG28 SLC35B1 POLR2F IFITM3 CYC1 MED10 AURKAIP1 SMS FDPS TSPAN13 MAP1LC3B IER3IP1 MKKS STUB1 BST2 SNF8 PPP4C FAHD1 PEBP1 CD48 UBE2N TOMM7 GET3 TIMM22 SRPRA ISOC1 EDF1 ISG20 PDRG1 RANBP1 CCL17 MRPL57 EIF1 TCEA1 MRPS11 NME6 ISCU HAGH CCDC28B UQCR11 ATP5PF IFI35 RAB13 LSM5 XAF1 ADI1 COX4I1 POLR3GL OCIAD2 SSNA1 NUCKS1 IGSF6 FTL TREML1 LST1 COA8 EIF4A1 YIPF5 EMC6 TOMM5 SEC11C LMAN1 SAT1 SUMO1 HNRNPA0 BBLN CBX1 NDUFB7 PARK7 HMGN3 NDUFS7 BAD TFG DNAJB6 POP7 OAS3 MRFAP1 BASP1 PYCARD CASP1 DCTN2 ARPC5L EIF5 KXD1 MX1 KDELR2 FUNDC1 TMED9 RNPS1 SVIP MX2 TNFSF10 TMEM14C GLRX CCDC50 CHCHD3 MRPL51 CDK2AP2 TBCB EVI2B ISOC2 PEPD FIBP MVD IFI44 ERICH1 CSF2RB TRMT112 IFI27L2 PSMB8 EID1 CHCHD1 CAST RPS27L APLP2 NDUFAF3 SRSF3 MRPL33 RWDD4 TCEAL9 PARP9 OST4 TERF2IP POLR2L SRSF9 NT5C3A CORO1A FCER1G TMED2 SAMD9L EBI3 LCP1 LGALS9 RSAD2 UQCRQ STRAP UBXN4 QDPR SKP1 UBB

Column: Table_5.XLSX-Group_D_-_GEMM-id
Caption: and activated neutrophils clusters in Figure 3C, respectively (Supplementary Figure S4 and Supplementary Dataset **S5**)  Click here for additional data file
Genes (240): RPS4X COXFA4L3 TYROBP SNRPA1 RPL18A KPNB1 TYMS COX5A SMC4 TUBA1B ATAD2 TPI1 RPSA PARP1 S100A11 JAML ERH RPS26 SET FBL HMGN2 ATOX1 FCER1G CDCA7 STMN1 GMNN PABPC1 AHCY HMGN1 PHB1 IMPA2 CARHSP1 RACK1 RBBP7 HMGA1 CDK4 RPL29 SNRPB HMGB1 GAPDH CORO1A ATP5MC3 H2AZ1 HNRNPA2B1 USP1 TMSB10 CENPW SLC38A1 EMP3 TEX30 S100A6 TFDP1 MRPL12 ATP5F1A RAN DCTPP1 PHLDA2 SSRP1 NUCLEOLIN PA2G4 RPL10A SNRPF U2AF1 SRSF7 RPLP0 CENPH PPIA SRSF2 RPS3 TOP2A MACROH2A1 CD63 TCP1 PHF19 CKS2 ATP6V0E1 LGALS1 RPS23 NPM1 CLSPN RPL3 ATP5F1D RPL5 PLAC8 TIMM10 CHCHD2 RPL4 SFPQ PTMA ANXA2 LMNB1 NPW PPIH LDHA CCNA2 PTTG1 MCM3 HSPB1 HELLS EEF1D ILF2 CDT1 DKC1 CDC20 ADK FUS CSTB LGALS3 TMPO PSAP RPS10 MAD2L1 PPA1 SNRPD3 GINS2 CYP1B1 PAICS ORC6 IL7R PRMT1 ENO1 LSM7 HNRNPF NUSAP1 ATP5F1E PCLAF CHPT1 LSM5 RPS21 UBE2C BTF3 EBP FTL HNRNPAB SNRNP25 TUBB SERBP1 DUT EEF1B2 SYNGR1 RPS5 ARHGDIB SNRPD1 RPS9 IDH2 RPLP2 CKS1B RPA3 NUDT1 SMC1A RPS18 SLC25A5 S100A10 RANBP1 NASP C12orf75 HSPD1 SEPTIN9 RPL7A CDKN3 IFITM3 PPM1G RPL22L1 NHP2 ANP32A MZT2A RPL19 KIF22 PCNA NME4 CENPF DTYMK FEN1 SNRPG SMC2 CST3 SIVA1 ERP29 HNRNPD SERF2 AURKB MCM7 MRPS34 RUNX3 EEF1A1 HMGB2 MGST2 SRM SUPT16H BIRC5 DNAJC9 TECR PTP4A3 RRM2 ZWINT CDKN1A C1QBP TK1 RAD51AP1 FTH1 NUDC MKI67 NME1 PTGES3 FCGRT H2AZ2 CST7 C1QC SLBP LDHB ANP32B DHFR NKG7 LSM4 SLC25A6 ABI3 UBE2T DDX39A EEF2 MZT2B CHAF1A CD59 CENPM SNRPE RPS16 H4C3 ANP32E APEX1 MYL6 SRSF3 TUFM RPS2 HSPE1 C1QA SMARCC1 IMPDH2 TXN NAA10 HNRNPA1 LTB

Column: Table_5.XLSX-Group_D_-_GEMM-gene_short_name
Caption: and activated neutrophils clusters in Figure 3C, respectively (Supplementary Figure S4 and Supplementary Dataset **S5**)  Click here for additional data file
Genes (245): SNRNP25 ENO1 MYL6 RPA3 CCNA2 TOP2A RPL5 COX5A MKI67 SMC2 CHAF1A EMP3 HNRNPA2B1 RRM2 GMNN MT-ND4 CDKN3 PAICS DDX39A C12orf75 GINS2 ADK AURKB SFPQ ILF2 PPM1G ATAD2 TMSB10 FTL ATP5F1A SRSF3 STMN1 ANXA2 PA2G4 NUDT1 IMPDH2 USP1 RAN LGALS3 PTP4A3 DUT TCP1 BTF3 HELLS HNRNPD RACK1 CARHSP1 CKS2 PRMT1 CDCA7 NPW SRSF2 TYROBP CENPF MT-CO2 C1QBP PABPC1 CDK4 NKG7 TECR JAML TUBB FCER1G CENPH PHLDA2 SNRPD3 CST7 TPI1 CHPT1 UBE2T NASP TMPO GAPDH SUPT16H RPS2 ABI3 PTTG1 SNRPF SYNGR1 SLC25A5 RPS23 ATP5MC3 LSM7 CENPM RPL18A SERF2 C1QA TK1 IL7R LSM4 SMC4 PPA1 UBE2C MCM3 ANP32B RPS9 FEN1 EEF1A1 LTB SMC1A PHF19 SMARCC1 RPS21 MRPS34 MRPL12 HMGB2 LDHA RPS10 ATP5F1E COXFA4L3 FUS PCLAF CD59 RPS26 PTGES3 PPIH LDHB CORO1A DHFR DKC1 EEF1D FBL RPS4X PCNA PSAP RPSA HSPB1 HSPD1 IMPA2 RPL3 CHCHD2 ATP5F1D TIMM10 U2AF1 IDH2 SRSF7 ANP32A RPL7A LGALS1 EBP SET BIRC5 LSM5 RPLP0 MGST2 C1QC NME4 CST3 RUNX3 SLBP CDC20 KIF22 MT-CO3 PPIA SERBP1 HMGA1 KPNB1 MAD2L1 H2AZ1 ATOX1 PTMA DNAJC9 SLC25A6 SNRPD1 TEX30 HMGB1 EEF1B2 ERP29 HNRNPAB MT-ND1 SNRPG HMGN1 CKS1B MT-CYB SNRPB RAD51AP1 S100A10 PHB1 DCTPP1 ATP6V0E1 RPL4 H4C3 RPS18 CDKN1A RPLP2 NHP2 ARHGDIB NUSAP1 HNRNPA1 TYMS SNRPE RPS3 RPL29 HSPE1 TUFM CLSPN MZT2B NME1 SRM NAA10 DTYMK ANP32E FCGRT ORC6 TXN MCM7 RPL19 RPS16 ZWINT IFITM3 LMNB1 FTH1 RPS5 HNRNPF MZT2A CSTB SLC38A1 CYP1B1 PLAC8 SSRP1 NUDC APEX1 TFDP1 RBBP7 RPL10A SIVA1 MACROH2A1 CENPW NPM1 RANBP1 S100A11 EEF2 ERH SNRPA1 H2AZ2 MT-ND5 PARP1 HMGN2 S100A6 CD63 RPL22L1 CDT1 NUCLEOLIN TUBA1B AHCY

Column: Table_5.XLSX-Group_E_-_Mono-id
Caption: and activated neutrophils clusters in Figure 3C, respectively (Supplementary Figure S4 and Supplementary Dataset **S5**)  Click here for additional data file
Genes (274): RPL18A RPS29 OAS1 SPI1 HLA-DMB GRB2 PDLIM4 POLE4 NOPCHAP1 ALDOA COXFA4L3 PTPRE LRPAP1 RPS2 INSIG1 CLN8 DNMT1 FERMT3 DRAP1 SH3BGRL3 CCL13 RPL3 RPL31 AP2S1 PKM CASP1 TIMP1 EFHD2 ASAP1 LILRB4 G6PD IL1B RPS13 RPS15 STMN1 ISG15 VSIR TYMP RPL13 ATP6V1F FPR3 RPL37A FCER1G UBA52 RPL6 GPR183 CD9 S100A6 RPL10 IL1RN ITGB2 S100A10 DUSP6 DAB2 SLAMF8 RPL19 RPS27 CSTB RPL35 GPX1 RAB5IF CD53 RPL29 CTSS RAB1A FCGRT PLSCR1 SLC27A3 SLC16A3 NINJ1 COL6A2 RPL30 SERPING1 SCARB2 FTL ANXA2 MYL12A DNASE1L3 CCR1 RPLP0 CKLF PRELID1 RPS4X PHLDA2 CTSH GLRX CCND3 IER3 CXCL8 SAMD9L RPS27A LPXN CMPK2 RNASE6 RPS3A DOK2 PGD RBPJ GSTO1 RPL38 MX1 ATP6V0B PSAP M6PR CD63 RPL32 RPL28 CAMK1 NT5C3A SPP1 S100A11 TGFBI C1QB ARPC5 GPAT3 ANXA5 RPS24 RPL18 RPS20 RPLP1 UBE2L6 RPS14 RPL27A RPL41 TCIRG1 LMNA IL7R VASP TALDO1 PDE4DIP RPL23 RPL39 TNFSF10 RPL9 RPS3 RPS10 EVL ANXA1 NAGK CLEC10A NRP1 LPAR6 RPL15 CTSL BST2 C1QA TMEM138 CLEC4A IFITM3 CD1C CD59 RPL37 MMP9 RPS18 CLIC1 EPSTI1 RPL10A ITM2B EREG IFI30 RPL26 RPS7 RPL21 CALM1 RPS11 PLD3 PRDX1 RPL24 IGSF6 CTSD ABHD12 COL6A1 USP18 ACP5 FGL2 PDXK CTSZ STAT1 ARPC1B RPL36 RPS23 FAU CARD19 RPL7A BRI3 PLAUR MGAT1 FTH1 RNF213 C1QC P2RY6 CLEC5A RPS6 RPS8 RPLP2 RPS21 DESI1 RPS5 IFI6 LY6E RPL23A RPL11 ATP6V1B2 CAPG NCF2 CYBA RPS16 LIPA ALOX5AP RNH1 H2AZ2 RPS15A RGS10 ARHGAP18 CTSB MARCHF1 EEF1A1 PDLIM7 RPL35A RPL22 TYROBP MRPL40 RPL13A COMT RPL27 LGALS3 VIM CCL2 HEXB CLEC7A GRN LAPTM5 RPS12 TPM4 EVI2B PTPRC EIF3E PLEKHO1 RSAD2 H2AZ1 ITGB7 RPL12 CD68 RPL7 FUCA1 ATP6AP1 PTPN6 RPS28 ABI3 RNF130 IFIT1 IFI35 RPS25 RPL8 DYNLT1 GLUL IFITM1 RPL14 TFPT RPS19 RAB7A YWHAH SLC7A11 CD14 PLA2G7 GLIPR1 RPL34 PYCARD ANXA11 CD48 IFIT3 MYDGF RAB31 RPS9

Column: Table_5.XLSX-Group_E_-_Mono-gene_short_name
Caption: and activated neutrophils clusters in Figure 3C, respectively (Supplementary Figure S4 and Supplementary Dataset **S5**)  Click here for additional data file
Genes (273): ASAP1 ALDOA RGS10 RPL26 RPL22 RPL35 PTPN6 RPS19 SERPING1 TCIRG1 RPL13A RPL3 RPL23A RPS3A RPL11 RPL36 CD1C SH3BGRL3 RPL24 RPL19 C1QC IL1B RPL27A ATP6V0B RPL30 RPS5 IFI35 CD68 RPL9 RPL14 RPL29 PDXK VASP RPLP2 HEXB GRN ITGB7 FUCA1 PKM CLEC4A CTSB VSIR RPS29 AP2S1 RPL35A CD63 ANXA11 RPS14 CASP1 GPX1 UBA52 CCND3 PTPRE CTSL CTSD RPS3 ANXA5 EFHD2 RPS6 RBPJ CLN8 MYDGF RPL41 RPL18 RPL10 NINJ1 NAGK DYNLT1 DESI1 INSIG1 EPSTI1 GSTO1 RPL27 PSAP FCGRT DNASE1L3 RPL28 S100A11 PGD RPL32 LMNA RPLP0 ISG15 PLSCR1 PLD3 GLRX PYCARD CLEC7A CTSH RPL21 RPS12 RPS9 STAT1 ALOX5AP RPL13 CCL3 TYROBP CCL2 FAU NT5C3A RNF130 ITM2B HLA-DMB RPS27A COL6A1 UBE2L6 MGAT1 RNASE6 DOK2 PLA2G7 CYBA CD14 ARPC5 FERMT3 POLE4 RPL7 CALM1 COXFA4L3 RPS18 CCR1 ABI3 SLAMF8 CTSZ RPL10A RNF213 CD59 TYMP ACP5 DRAP1 MYL12A EIF3E SLC7A11 TPM4 FPR3 P2RY6 ANXA1 GRB2 IFITM3 COL6A2 TALDO1 CTSS RPS4X MX1 EEF1A1 S100A10 ARPC1B CD9 IL1RN LILRB4 FGL2 LGALS3 BST2 CLEC10A LAPTM5 CSTB PTPRC COMT CAMK1 RPL37 SPI1 RPS23 RPS8 GPR183 TMEM138 RPS28 RPL39 RPL23 RPS7 CLEC5A RPL31 PDLIM4 RPS10 TFPT TGFBI DUSP6 CXCL8 RPS15 LIPA ATP6V1B2 MRPL40 RPL37A C1QB VIM RPL6 CD53 CARD19 TNFSF10 IGSF6 RAB1A LRPAP1 LPXN PDLIM7 PRELID1 RPS11 ITGB2 MMP9 IFI30 RPS24 RPL12 C1QA NOPCHAP1 SAMD9L ATP6V1F GLUL RNH1 RPL8 EVL RPL15 IL7R PHLDA2 LPAR6 EVI2B RPL38 YWHAH CLIC1 BRI3 RPS21 M6PR FTH1 TIMP1 RPS25 IFITM1 CMPK2 RPS27 RPLP1 USP18 PRDX1 CD48 OAS1 PDE4DIP H2AZ2 NRP1 RPL18A RAB31 STMN1 LY6E IER3 RPS13 ARHGAP18 ANXA2 RAB7A CKLF ABHD12 SLC27A3 IFI6 S100A6 PLEKHO1 SPP1 IFIT3 SLC16A3 RPS16 EREG ATP6AP1 DNMT1 CCL13 RAB5IF RPL34 RPL7A FCER1G RSAD2 CAPG SCARB2 RPS15A DAB2 FTL RPS20 H2AZ1 NCF2 RPS2 PLAUR IFIT1 GLIPR1 G6PD

Column: Table_5.XLSX-Group_F_-_Erythro-id
Caption: and activated neutrophils clusters in Figure 3C, respectively (Supplementary Figure S4 and Supplementary Dataset **S5**)  Click here for additional data file
Genes (444): RPL7 NAPA SPPL2A FUOM S100A9 FERMT3 RPL34 RPL5 CD80 VOPP1 RPL6 GUK1 CSF2RA LCP1 S100B BASP1 ATP6V0D1 HLA-DQA1 H3-3A TYMP S100A10 MYL12A RPS11 GPR183 RPS3A CLEC7A MNDA RPS18 VAMP8 RAB32 CYP1B1 SYNGR2 RPS21 ARPC2 RPL22 COX17 PYCARD RNH1 ARRB2 PLAUR RPS27 RPL9 CTSB RPS20 ACTR3 S100A11 IFITM3 TPT1 CHMP5 HBA1 PFN1 TAPBP RNF213 PHLDA2 H4C3 PSMB8 TMSB4X ATP6V1F GPX4 RAB8A CLEC4A ALOX5AP ATF5 RPL27A MGAT1 ZFP36L2 MOB1A MICOS13 RPS28 NFKBIA UBE2E2 SAMD9L FTL VIM SUB1 GSN HMGB1 FCGRT SMCO4 UQCR10 BLOC1S1 RPL14 GYPC RPS16 CD82 ABI3 ATP6V1G1 MX1 RPL12 ITGB2 RPS8 STAT1 FTH1 GSTP1 CALM1 ACTG1 PKM SLC31A2 ANXA6 GLIPR1 LPAR6 PTPN6 RPL10A HMGB2 CORO1A CTSH FCER1G ARL4C LRPAP1 TMEM123 SUMO3 COTL1 RPLP1 ACTR2 RPL35A RPS15 PTMA FABP5 MYL4 RPLP2 HLA-DPA1 BTF3 CSTA ARL6IP5 COXFA4L3 LYL1 RPS10 UQCR11 GM2A ISG20 TXN PCLAF CHCHD7 OAS2 JPT1 NAGK SQOR CD48 NICOL1 RAC1 RPL39 POLR2L ATP6V0E1 RPS7 CXCL8 LDHB SPI1 TNFSF10 ANXA2 ITM2B DBI GLIPR2 BST2 CD83 RPS23 TPI1 HNRNPA1 HBB AHSP SLC40A1 SLC27A3 RPL37 HLA-DQB1 PSMB9 IFI6 PNN LGALS2 AP2S1 ARPC5 CD1C MYL6 TPM3 RPL30 CDKN1A OSTF1 SAMHD1 REXO2 SNX8 FKBP2 ARHGDIA RPL24 LYZ SNRPD2 CSTB MYDGF ANXA5 NPM1 CMTM6 RPSA APOC1 CARD16 UXT C1orf122 CFL1 PTPRE PLEKHO1 RPL15 HCK JAML C1QA EIF3E P2RY6 HLA-DMA POLE4 CD74 RPL3 RPS19 DBNL RPS27A ATP5MC2 SAT1 MPP1 PRR13 RACK1 TMBIM6 RPS29 UQCRH DNASE1L3 SELENOS TYROBP RPS13 ARHGDIB CASP1 PRELID1 VSIR PTMS RPS9 CAPZB CRELD2 IFNGR2 RPS4X RAB5IF CFLAR ENO1 PLA2G7 RPS12 SERPINB9 COL6A2 GYPB RPL26 LAP3 RPS24 UBE2L3 TMSB10 GLRX RPL35 CLEC10A IL1RN NINJ1 CD59 ARPC3 SPATS2L HLA-DMB MSRB1 TALDO1 RPS25 BID GPR160 RPL41 TMEM176A LTB HBG2 SELENOW RPL29 LAMTOR2 HLA-DRB5 BCL2A1 PAK1 MRPL41 RPL4 CD68 ZDHHC12 GNAI2 ATP6V1B2 RPS5 RPLP0 RPL23A RBPJ HBD PRDX1 CST3 GRINA NASP SELENOT MRPS12 CYRIB RPL36 RPL21 IFI30 RPL31 AIF1 EFHD2 TIFAB CTSC HLA-A LGALS3 ATP6V0B RPL13 CD63 IFI35 ARPC1B PRDX2 ACP5 LGALS1 RPS15A C1QB POMP MARCKSL1 TUBA1B GRB2 FBXO6 NECTIN2 SLAMF7 LMNA NAAA SLC16A3 LGALS9 TMEM176B TSC22D1 SERF2 LITAF M6PR HBA2 TFEC UNC93B1 CAPZA1 EEF1B2 IGSF6 RAB5C NOP53 GRN NACA RPL19 SNX3 CD86 ANP32B FKBP1A RPL8 ASAP1 TPM4 CTSS CCL2 RPL27 MS4A6A C1QC ACTB CST7 ABHD12 RPS2 LY6E BRI3 ANXA11 CAP1 RPL11 PSMA7 CTSZ NCF1 RPL38 ATP1B3 HLA-DRB1 FGL2 TIMP1 CITED2 RPS3 ZYX RPL23 PIM3 DPYSL2 HLA-C RPL18A RPL18 PEA15 B2M HLA-DQA2 SRGN FNBP1 ICAM1 ATP5IF1 SOX4 GPSM3 STMN1 CD40 HLA-DRA YWHAH SDF2L1 RAB31 ANXA1 NDUFV2 HLA-B EHD4 RPS14 CYSTM1 RPL32 WDR1 TFPT RPL37A RAB10 PDLIM4 SNRNP25 EEF1A1 GTF3C6 LST1 SH3BGRL3 PKIB RPL13A ARPC4 LSP1 IL4I1 RGS19 EEF2 GNG5 OAZ1 MPC2 TNFSF13B PPT1 HSBP1 LY96 NCF2 RPS6 QSOX1 IL1B LRRFIP1 IL7R HLA-DPB1 CCNG1 CFP RPL10 CLTB CYBA ATP5F1E RPL36A GPX1 PSME2 RPL7A ATP6AP1 RABAC1 DESI1 BLVRB CNRIP1 ATOX1 GPR137B MMP9 TMEM138 MRPL40

Column: Table_5.XLSX-Group_F_-_Erythro-gene_short_name
Caption: and activated neutrophils clusters in Figure 3C, respectively (Supplementary Figure S4 and Supplementary Dataset **S5**)  Click here for additional data file
Genes (446): ASAP1 CXCL8 RPS23 NECTIN2 TMEM123 BID C1orf122 HLA-DMB RPL27A ACTR3 TAPBP IFI30 EEF1B2 CD83 ATP1B3 NOP53 SLC31A2 CTSC RPS10 HBA1 GPX1 RPLP2 C1QB PLA2G7 NFKBIA LTB FBXO6 MT-CO2 RPS29 RPL21 ATF5 ARL4C UBE2L3 CD86 CRELD2 MOB1A GRB2 RPL10 PCLAF TMBIM6 ZFP36L2 CD68 RGS19 CYSTM1 RAB5C SNRPD2 SRGN RPL18A GPSM3 RPL4 CAPZA1 RBPJ CLEC10A LGALS3 FTH1 S100A11 CHMP5 WDR1 IL7R HLA-DRA SLC40A1 TYROBP TUBA1B RPS15 EEF2 GPX4 NINJ1 ATP5IF1 CARD16 RPS28 IFNGR2 UQCRH SAMHD1 BRI3 ATP6V0E1 H3-3A TNFSF13B RPL26 CTSZ HLA-DRB1 RPL37 RPS3A CD80 RPL10A EIF3E LY96 COL6A2 TMEM138 VSIR HLA-C GUK1 POLE4 JPT1 RPL22 ANXA2 RPS2 STAT1 MNDA ATP6V1B2 RPL37A EEF1A1 CAPZB UNC93B1 PEA15 SLAMF7 ATOX1 CD1C JAML TYMP GLIPR1 NDUFV2 RNH1 GYPB GTF3C6 ARHGDIA ANXA5 HLA-DMA M6PR CCNG1 SERPINB9 FKBP2 ATP6V1G1 SLC27A3 GSTP1 PSMA7 LRRFIP1 SUB1 SPATS2L RPL38 PNN CSTA ANXA1 ANXA11 PKIB CLTB COX17 GYPC PLAUR RPL23 FNBP1 DNASE1L3 RPL35A NAAA NACA RPLP1 LPAR6 FCGRT CITED2 TIMP1 RPLP0 RPL12 LGALS9 ACTR2 TMSB4X RPL15 AHSP POLR2L HLA-DPA1 RPS27A LGALS1 BCL2A1 MARCKS ACP5 HMGB1 CLEC7A NCF1 FABP5 FGL2 RPL35 TSC22D1 HLA-DQA2 HBB CST7 ARPC2 NASP TXN CDKN1A RABAC1 S100B P2RY6 LAMTOR2 HMGB2 SPI1 RPS5 TPI1 NICOL1 STMN1 PSME2 LY6E RPL30 QSOX1 HLA-DRB5 UQCR10 RPL27 RPS8 PTMA HLA-DPB1 SDF2L1 RPL6 RNF213 DBI LDHB ITM2B ICAM1 GNG5 MYL4 SOX4 CASP1 ARHGDIB TMEM176B BST2 GNAI2 FERMT3 RPS21 PTMS IL1RN HLA-A PRR13 RPS19 LSP1 CLEC4A MRPS12 RPL41 RPS4X DESI1 ACTB SNRNP25 IGSF6 RPL11 PTPN6 VIM CFLAR VOPP1 BLVRB RPL29 MYL12A BASP1 LAP3 CCL2 CD40 ARL6IP5 TPT1 COTL1 PLEKHO1 FKBP1A PHLDA2 CTSS MSRB1 LYZ C1QC CFP HBA2 ISG20 C1QA RACK1 CD48 POMP PFN1 RAB32 EFHD2 ANXA6 RPL7A MYL6 MS4A6A SNX8 RPS6 PRDX2 SERF2 IL1B B2M RAB5IF RPSA CHCHD7 TIFAB RPL13 LST1 HCK HLA-B RPS12 CTSB RPL36 ARPC5 RPL31 RPS13 PTPRE ATP5F1E ATP6V0B PKM SLC16A3 CST3 SMCO4 OAZ1 MICOS13 RPS3 RPL14 DBNL OSTF1 CNRIP1 CMTM6 CTSH PSMB9 ARPC4 GPR137B COXFA4L3 SAT1 REXO2 UXT PPT1 RPL36A BLOC1S1 MMP9 MX1 ATP6V1F TMEM176A IFI6 SUMO3 CYBA RPS18 APOC1 PRDX1 RPS27 RAB31 RPL24 LCP1 GPR183 LGALS2 RPL23A RPS16 S100A9 VAMP8 GLRX ATP5MC2 S100A10 ABHD12 SELENOW FUOM CFL1 RAB10 CD82 ARPC1B TPM4 PSMB8 TALDO1 FTL FCER1G OAS2 DPYSL2 SH3BGRL3 MGAT1 TNFSF10 NPM1 RPL7 SAMD9L PDLIM4 RPS20 RPL8 LYL1 ITGB2 BTF3 GRINA MPC2 PYCARD PRELID1 ANP32B CSF2RA RAB8A CD74 RPL13A CAP1 ABI3 ARPC3 YWHAH CORO1A NAGK RPS24 GLIPR2 UBE2E2 TFPT SPPL2A RAC1 RPL32 MARCKSL1 LRPAP1 MRPL41 ENO1 GRN HNRNPA1 HLA-DQA1 ALOX5AP AP2S1 GSN H4C3 HBD MYDGF PIM3 RPS9 EHD4 MPP1 TFEC RPL9 RPL18 HLA-DQB1 GPR160 PAK1 MRPL40 AIF1 IL4I1 SQOR NCF2 CD63 NAPA RPS14 TMSB10 RPL39 HSBP1 TPM3 CD59 IFI35 ZDHHC12 HBG2 SELENOT IFITM3 SYNGR2 RPS7 SELENOS CYP1B1 ATP6AP1 RPS11 GM2A RPL34 SNX3 RPS25 ZYX UQCR11 RPL5 ARRB2 LMNA CYRIB RPL3 LITAF CSTB ATP6V0D1 ACTG1 CALM1 RPL19 RPS15A

Column: Table_5.XLSX-Group_G_-_Promyelo-id
Caption: and activated neutrophils clusters in Figure 3C, respectively (Supplementary Figure S4 and Supplementary Dataset **S5**)  Click here for additional data file
Genes (322): INSIG1 RPA3 PRSS57 RPL37A RPS21 CTSS RAB7A RPL32 RPL19 RPS27 COXFA4L3 LGALS2 RAB5C RPL29 RHOC DESI1 CYTIP FCGRT PRTN3 RPS13 MYL12A COX7B RPS28 YPEL5 ITM2B CST3 IGSF6 CYSTM1 LACTB EHD4 EEF1D PPP1R15A RNASE2 RPS15 ANXA2 RPS20 S100A11 CALM2 RPS4X ATP5MJ ACTG1 HLA-DMB IFI30 COL6A2 RPL23A NDUFB1 RSAD2 ATF5 CDKN1A PHLDA2 RPL18A P4HB GPX4 TIFAB RILP S100A10 PTMS TNIP1 LGALS1 ABHD12 RNASEH2C RPL21 CCR7 ATP5ME GPR137B LMNA RPS2 UBC SAT1 HLA-C ATP6V0E1 CARD19 UBE2E2 C1QA SH3BGRL3 C1QC TUBB6 RPL10 CD83 TFPT ADAM19 UBA52 LPAR6 PKIB RPL30 RPL11 FTH1 LSM5 GPX1 ARF4 SELENOW GABARAPL2 RPLP0 CALM1 NKG7 ABRACL PKM PEA15 PTPRE FGL2 STMN1 PLEKHO1 SYNGR2 MPO ARL6IP5 HLA-DPA1 LGALS3 PPP1R18 PRDX1 LAPTM4A NINJ1 GRN RPS23 H4C3 RPL7 MARCKSL1 CTSH HMGB1 VAMP8 H2BC12 ARPC2 S100A6 CD74 RPS24 SET CSTA ICAM1 RPL35A GPR183 RPS26 SNRPE RPS14 SNRPF CFD MIF RPS7 SQSTM1 TBCB PIM3 ANP32B NECTIN2 UQCRQ CTSZ ANXA11 RPL3 NUB1 CSF2RA TIMP1 LSP1 HLA-DQB1 NPW RPL10A TMEM258 LDHB RPSA SNRPD2 DUT CAP1 RPS10 MYL6 H2AZ1 SPPL2A CTSG RPS12 KLF6 TXN NFKBIA RPL14 H2AZ2 CORO1B RPS27A RPS25 MT2A TAX1BP3 RPS3A ARHGDIB ATP6V1F CLEC10A NAP1L1 MGST1 ATP6V1G1 RPL26 IFITM3 CCL13 HLA-DRB5 HMGN2 UQCRH GNB2 BID RPS16 IFNGR2 RPL27 CSTB HLA-DMA SYNGR1 IL7R CNIH4 PCNA ARPC1B HLA-DRB1 RPS15A ZFP36L1 RPL12 AZU1 GRINA RPL24 MMP9 TMSB10 HLA-DQA2 TPM4 ARPC5 CD86 RPL13A RAC1 IL4I1 TYMP RPS18 RPS29 ATP5MC2 SERPINB9 NQO1 GSN CD63 RPL13 ERP29 RPL7A FKBP1A IER3 RPL37 BIRC3 SRGN SLC16A3 ACTB HLA-DQA1 RPL34 SNX3 BCL2A1 IFITM2 RPS3 ANXA5 ACP5 TUBA1A PPP1R2 RPL31 EFHD2 CLDND1 HLA-DPB1 MZT2B DNASE1L3 DYNLL1 LSM7 LAMP3 NAA38 NACA RPL35 RPS19 DYNLT1 UBE2F HIGD1A RPS11 HLA-DRA HMGB2 HSPB1 IL1B PLAC8 PTMA TYROBP RPL38 SPI1 RPS5 NUCB2 MZT2A ATP5F1D CFL1 YWHAH TMSB4X ARL4C RPLP2 ARRB2 RPL36 RPLP1 ELANE B2M PCLAF RPL22 MAP1LC3B EPSTI1 P2RY6 HNRNPA1 LY96 SNRPD1 ISG20 RHOG GLIPR2 PNRC1 RPS8 FAU RB1 CD59 RETN ALOX5AP RANBP1 RPL9 RPL18 CFP RPL28 BASP1 VIM RPS9 SPINT2 RGS10 CAMK1 RPS6 NAPA CSF2RB HMGN1 AIF1 TESC RPL27A RPL39 BRI3 RPL41
